Source: Rummagene, which extracts columns of genes from supplementary tables. Genes are given as human symbols even where the study used another organism, and not in the table's order.

Genes (15): LDLRAD4, SHARPIN, BIN1, EPHA1, ECHDC3, MS4A6A, PICALM, CASS4, CR1, MYO15A, CATSPERZ, APOC1, CD2AP, HAVCR2, UMAD1
Column: ALZ-21-e70489.nxml-TABLE_2-Unnamed_1

Genes (14): MYO15A, PICALM, MS4A6A, ECHDC3, SHARPIN, PILRA, CASS4, CR1, EPHA1, UMAD1, CD2AP, APOC1, BIN1, HAVCR2
Column: ALZ-21-e70489.nxml-TABLE_3-Unnamed_1

Genes (7): APOC1, HAVCR2, PICALM, BIN1, CASS4, MS4A6A, CR1
Column: ALZ-21-e70489-s001.xlsx-SupplementalTable1-Unnamed_1

Genes (7): MS4A6A, ABCA7, SHARPIN, BIN1, PILRA, CR1, PICALM
Column: ALZ-21-e70489-s001.xlsx-SupplementalTable2-Unnamed_1

Genes (12): CASS4, CR1, PILRA, BIN1, MAF, CD2AP, ECHDC3, PICALM, GPR137, SHARPIN, MS4A6A, SCIMP
Column: ALZ-21-e70489-s001.xlsx-SupplementalTable3-Unnamed_1

Genes (6): CR1, BIN1, ABCA7, SHARPIN, MS4A6A, PICALM
Column: ALZ-21-e70489-s001.xlsx-SupplementalTable4-Unnamed_1

Genes (12): BIN1, MS4A6A, SHARPIN, UMAD1, GPR137, ECHDC3, MAF, SCIMP, CASS4, CD2AP, PILRA, PICALM
Column: ALZ-21-e70489-s001.xlsx-SupplementalTable5-Unnamed_1

Genes (16): PICALM, SCIMP, GPR137, CASS4, EPHA1, HAVCR2, SHARPIN, UMAD1, MAF, ECHDC3, BIN1, APOC1, MS4A6A, CD2AP, MYO15A, PILRA
Column: ALZ-21-e70489-s001.xlsx-SupplementalTable6-Unnamed_1

Genes (16): ECHDC3, ESRRA, MS4A6A, ADRA1B, CD2AP, CR1, EPHA1, LGALS9C, BIN1, CASS4, RNMT, PICALM, SHARPIN, PILRA, UMAD1, APOE
Column: ALZ-21-e70489-s001.xlsx-SupplementalTable7-Unnamed_5

Paper: PMC12397202
